Paper: PMC9204326
Source: Rummagene, which extracts columns of genes from supplementary tables. Genes are given as human symbols even where the study used another organism, and not in the table's order.

Column: Table10.XLSX-Sheet1-Unnamed_7
Caption: Click here for additional data file
Genes (8): ELF3 ESR1 GATA6 HIF1A JDP2 NFATC1 TF TFAP4

Column: Table1.XLSX-Sheet1-Table_S1_Primers_used_in_RT-qPCR
Caption: Click here for additional data file
Genes (7): ADCY3 AQP1 AQP2 CREB3 FXYD2 GAPDH HIF1A

Column: Table9.XLSX-Sheet1-Table_S9_List_of_the_target_gene_by_predicted_transcriptional_factors_by_TRANSFAC_database
Caption: Click here for additional data file
Genes (1131): A4GALT AADAC ABCA2 ABCA5 ABCB1 ABCB11 ABCC9 ABHD11 ABHD15 ABHD8 ABI2 ABL1 ABTB3 ACACA ACE ACLY ACMSD ACOT13 ACOT6 ACOT9 ACP3 ACP5 ACVR1 ACVRL1 ACY3 ADAM11 ADAM12 ADAM2 ADAMTS10 ADAMTS4 ADAMTS6 ADAMTS7 ADCY7 ADCYAP1R1 ADGRA3 ADGRB1 ADGRG1 ADH4 ADH6 ADI1 ADK ADRA2C ADSS2 AFDN AGL AGTR1 AIF1 AK3 AK9 AKAP12 AKAP3 AKAP7 AKT1S1 ALG10 ALG13 ALKBH2 ALKBH4 ALOX5 AMD1 AMPH ANGPT2 ANGPT4 ANGPTL4 ANO8 ANPEP AOC2 AOC3 AP1S3 AP5M1 APC APLNR APOA1 APOA2 APOB APOC3 APOE AQP1 AQP2 AQP6 AQP7 AR ARHGAP6 ARHGEF15 ARHGEF37 ARHGEF5 ARHGEF9 ARIH2 ARL1 ARL14 ARPC2 ARSB AS3MT ASB14 ASB4 ASB8 ASGR2 ASPM ASPNAT ASRGL1 ATE1 ATF7 ATG10 ATG12 ATP12A ATP5ME ATPAF2 ATXN10 AURKA AXIN2 AZI2 B3GNT7 B4GALT2 B4GALT5 B4GALT6 B9D1 BACE1 BAD BAG1 BATF BAZ1A BCL2L11 BDNF BEX3 BGN BHMT2 BID BMAL1 BMF BMP7 BOK BPTF BRF1 BRIX1 BRMS1 BSCL2 BSG BTBD9 BUB1 BUB1B BUB3 BYSL C1R C1S C2 C4BPA C5AR1 C8A C8G C9 CACNA1A CACNA1D CACNB3 CALCR CALCRL CAMKK2 CAPG CAPN7 CARD6 CASP9 CAV2 CBR1 CBS CBX4 CCDC102A CCDC8 CCDC92 CCHCR1 CCKAR CCN1 CCND2 CCNF CCP110 CCR9 CCT5 CD247 CD274 CD2AP CD320 CD36 CD37 CD38 CD46 CD53 CDC16 CDH4 CDHR5 CDK1 CDK14 CDK15 CDK2 CDK6 CDO1 CDT1 CENPF CENPH CENPM CENPQ CEP164 CEP170 CERK CERKL CETP CHAF1A CHD1L CHL1 CHMP6 CHRNA5 CHRNE CHST11 CHST2 CIB1 CIRBP CKAP2 CLCN2 CLEC1A CLIC1 CLMP CLN8 CLOCK CLTC CLTRN CMPK2 CNTN6 COG6 COQ6 COX18 CPE CPN1 CPQ CPSF2 CR1 CREB3 CREM CRK CROCC CRTAP CRYM CSAD CSF1R CSF2RB CST6 CTH CTRC CTSD CTSH CTSO CUTA CX3CL1 CXCR4 CYBRD1 CYP24A1 CYP2C18 CYP2E1 CYP39A1 DAB1 DAB2 DBF4 DBP DCP1A DCP2 DCTN5 DDC DDI1 DDX10 DDX25 DDX3X DECR2 DENND3 DFFA DGKA DHCR7 DHDDS DHDH DHRS3 DHRS9 DHRSX DHX37 DHX58 DIAPH3 DICER1 DIO3 DIS3L DIS3L2 DLGAP5 DMBT1 DNAAF1 DNAAF3 DNAAF4 DNAJA4 DNAJC11 DNAJC16 DNAJC18 DNAJC19 DNAJC2 DNAJC27 DNM1L DOCK4 DOT1L DPH1 DPH2 DPH5 DPH7 DPYSL2 DSC2 DSN1 DST DTYMK DUSP3 E2F1 ECH1 ECHDC1 ECT2 EDC4 EDEM1 EEF1E1 EFEMP1 EFEMP2 EFTUD2 EHD1 EHF EI24 EIF2S1 ELF3 ELL ELMO1 EMCN EMD EML6 ENDOD1 EP400 EPB41L4B EPHA7 EPHB1 EPHB6 EPO EPS8 ERCC6L2 ERO1B ESAM ESR1 ETHE1 ETV1 EXT1 EXTL1 EYA1 EYA2 F10 F13A1 F7 FABP1 FADD FADS2 FAM161A FANCD2 FANCE FANCF FANCG FARP1 FAS FASTKD2 FBF1 FBLN5 FBLN7 FBXO21 FBXO3 FBXO44 FBXW5 FBXW9 FCSK FFAR2 FGA FGD3 FGF1 FGFR4 FGG FJX1 FKTN FLNA FLT3LG FN3K FNBP1 FNIP2 FOLH1 FOSL2 FOXJ1 FTCD FTSJ1 FUOM FUS FXYD2 FXYD6 G6PC1 GALK2 GALM GAS6 GATA6 GATM GBE1 GC GCNT1 GCNT2 GDF15 GEMIN7 GEMIN8 GEN1 GFAP GGH GINS1 GINS2 GINS4 GJB2 GJB4 GLB1 GLCE GLDN GLRA3 GLRB GLRX GLRX2 GMNN GMPS GNA12 GNA13 GNAL GNB5 GNG3 GNG7 GNL3 GNPTAB GNRHR GOLGA4 GPC6 GPD1 GPR153 GPSM2 GPT GRIA4 GRIK3 GRIN1 GRIN2A GRIN2B GSTK1 GTF2H3 GTF2H5 GTF2I HAUS2 HAUS4 HAVCR1 HDAC9 HEATR1 HELLS HENMT1 HERC2 HIF1A HMGB1 HMGB3 HMMR HNF4G HNMT HP HPD HPS3 HPS5 HR HRH4 HSD17B12 HSD17B2 HSD17B4 HSD17B7 HSD3B7 HSPB6 HSPB7 HTRA4 ICA1L ICMT ID4 IFI30 IFIH1 IFIT1 IFNAR2 IFT20 IFT54 IFT56 IFT74 IGF2BP3 IGF2R IGSF8 IL1R2 IL20RB IL2RA IL4R IL7 IMPG1 ING5 INMT INPP1 IPMK IPPK IRAK2 IRF5 ISYNA1 ITGA1 ITGAL ITGAV ITGB1BP1 ITGB3BP ITGB4 ITGB5 ITIH2 ITPK1 ITPR1 JAK3 JDP2 KAT8 KCNAB1 KCNAB2 KCNG2 KCNH2 KCNK12 KCNK3 KCNMA1 KCNN3 KDR KIF11 KIF12 KIF23 KIF3B KITLG KLF5 KLHL21 KLHL23 KLHL26 KLK15 KNTC1 KPNA1 LAP3 LARP6 LAYN LCMT1 LEPR LGALS1 LIF LIMD1 LIMK1 LIMK2 LIPT1 LITAF LMNA LMO7 LMTK2 LPL LRP2 LRRK1 LRRK2 LSAMP LSM1 LSM7 LY75 LYL1 LYN LYVE1 MAEA MAGED1 MAGOH MAN2B1 MAP2K6 MAP3K5 MAP4K4 MAP6 MAPK8IP3 MARCKSL1 MARVELD2 MASP1 MASTL MCM2 MCM5 MCM6 MDC1 MDK MED15 MED25 MELTF METTL1 MGAT1 MGAT2 MGAT3 MGME1 MICALL1 MKI67 MLH1 MLX MME MMEL1 MMP3 MOCS3 MOGAT1 MOGAT2 MPHOSPH6 MPL MPZ MRGPRF MRPL12 MRPL20 MRPL34 MRPL46 MRPL58 MRPS27 MRPS33 MRPS6 MRS2 MSH3 MSL3 MSLN MSRA MST1R MTHFS MTMR9 MTOR MTRF1 MTSS1 MUC1 MYCL MYL3 MYLK MYO10 MZT1 NAA25 NAA40 NACA NADK NAGLU NANS NAT8 NBAS NCAPD3 NCAPG2 NCBP1 NCR3LG1 NDRG1 NDUFAF3 NDUFB2 NECTIN1 NEIL2 NEK11 NEK2 NEK6 NEO1 NFATC1 NFATC4 NFIX NGLY1 NINL NME9 NOB1 NOG NOP14 NOP58 NOS1AP NOS3 NOTCH2 NOTCH3 NPC2 NPEPL1 NPHP3 NPHP4 NPR3 NPY NQO1 NR1H4 NR2C1 NRF1 NRG1 NRG3 NRG4 NRIP2 NSUN5 NT5E NTAN1 NTMT1 NUDT16 NUF2 NUP62 NXN NXPH2 OCLN OGA ORAI2 ORM1 OTC OTUD3 OXSR1 P2RY1 P2RY14 PAK6 PALB2 PALM2AKAP2 PAPPA PCGF2 PCGF6 PCSK5 PDCD6IP PDE4DIP PDE6G PDE6H PDF PDK1 PDSS2 PDXK PDXP PDYN PEAK1 PEDS1 PEMT PEX7 PFDN5 PFKFB2 PFKFB3 PFKFB4 PGF PGM2L1 PGM3 PGP PHEX PIBF1 PIGA PIGH PIGO PIGQ PIGR PIGX PIP5KL1 PKHD1 PLA2G7 PLAAT3 PLAGL2 PLAUR PLCL1 PLEC PLEKHG5 PLG PLIN2 PLIN5 PLK1 PLK2 PLS3 PLTP PMP22 PMVK PNLIP PNPLA2 PNPLA3 PNRC1 POLD1 POLD4 POLR2K POLR3E POLR3G POMC POP5 POP7 PPARD PPARGC1B PPAT PPIL4 PPM1M PPME1 PPP1R12B PPP1R15B PPP1R16B PPP1R35 PPRC1 PRC1 PRDM2 PRKCSH PRKG1 PRKN PRLR PROC PROCR PROM1 PRPF18 PRPF8 PRR5 PRSS8 PRUNE1 PSD PSEN1 PSMB9 PSMD14 PSTK PTAR1 PTCD2 PTCH1 PTER PTGER2 PTGER3 PTGES3 PTGS1 PTH PTK2 PTMA PTPN1 PTPN13 PTPN2 PTPRC PTPRG PTPRN PURA PUS10 PVR PXMP2 PXMP4 PXN QTRT1 RAB21 RAB24 RAB27A RAB30 RAB33B RAB3GAP1 RAB3GAP2 RAB6B RAB7B RABGAP1 RABIF RAC2 RACGAP1 RAD17 RAD51 RAD51B RAD51C RAD9A RALY RAP2A RAPGEF1 RAPGEF6 RASAL1 RASD1 RASGRP2 RASL12 RASSF5 RBM3 RBP2 RBP4 RCAN1 RCAN2 RDH13 RDH16 RECK REN RERE RERGL RFC1 RFT1 RFXAP RGN RGP1 RHAG RHBG RHCG RHOV RIGI RIOK1 RIPK1 RMI1 RNASE4 RND2 RNF113A RNF114 RNF125 RNF167 RNF169 RNF170 RNF180 RO60 ROBO4 RORA RPF2 RPGR RPL21 RPL3 RPL35 RPL39 RPP25 RPP38 RPRM RPS14 RPS28 RPS6KA5 RPSA RRM2 RRN3 RRP36 RTN1 RTN2 RTN4 RTN4RL2 RUVBL1 S100A9 SAT1 SAXO6 SCD SCLY SCOC SCPEP1 SDC1 SDF4 SELENON SELPLG SENP7 SERPINA1 SERPINE1 SGK1 SH2B2 SH2D4A SH3KBP1 SHPK SIAH1 SIK1 SIK2 SIPA1L1 SIRT2 SIRT4 SLC10A2 SLC10A7 SLC12A2 SLC15A2 SLC16A13 SLC16A9 SLC19A1 SLC1A1 SLC1A3 SLC22A11 SLC22A12 SLC22A17 SLC22A8 SLC25A1 SLC26A1 SLC26A11 SLC2A3 SLC2A9 SLC30A4 SLC31A1 SLC35A4 SLC35B1 SLC37A4 SLC38A1 SLC38A4 SLC39A14 SLC39A5 SLC43A1 SLC43A3 SLC44A1 SLC45A3 SLC4A1 SLC4A5 SLC4A8 SLC5A3 SMOX SMPD4 SNAPC2 SNAPC5 SNCA SNRNP25 SNRNP35 SNRPD1 SNW1 SOD3 SORBS1 SORT1 SPCS1 SPEG SPO11 SPP1 SPTB SRC SRPK1 SRRM2 SSR3 SSU72 SSX2IP STAG3 STEAP3 STIL STK10 STK38 STK39 STRADB STS STX17 SUCNR1 SUGCT SULT2B1 SULT4A1 SUPV3L1 SYCE3 SYNE2 SYNPO SYS1 SYT12 SYT7 TAB1 TACC2 TACSTD2 TADA2B TAF1C TAF1D TAF9 TARS1 TBC1D20 TBC1D7 TBKBP1 TBL3 TC2N TCAP TDP1 TDP2 TDRD12 TEF TELO2 TEP1 TF TFAP4 TFIP11 TGFBI TGIF1 TGIF2 TGM2 THOC1 TIMP1 TJP2 TLR2 TMED10 TMED2 TMEM126B TMPRSS6 TNFRSF11A TNFRSF14 TNFRSF18 TNFRSF19 TNFSF10 TNFSF13 TNFSF15 TNFSF18 TNFSF4 TNNT2 TNPO1 TP53BP1 TP53INP1 TPM4 TPMT TPX2 TRAF2 TRAF5 TRAPPC2 TRAPPC3 TRIM21 TRIM26 TRIM47 TRIM5 TRIM62 TRIM7 TRIP12 TRPC5 TSLP TSPAN11 TSPAN15 TSPAN2 TSPAN32 TSPAN7 TSPYL4 TSPYL5 TTC3 TTF1 TTK TTLL1 TTLL7 TTR TUBB TUBGCP4 TUBGCP5 TXK TYK2 TYMP TYRO3 UBC UBE2C UBE2G2 UBE2T UBE2U UBE4A UBR4 UBR5 UBR7 UHRF1 UMOD UNC13D UPRT URB2 URM1 UROS USP6NL UTP15 UTP3 VAMP2 VEGFA VKORC1 VPS39 VTA1 VTCN1 VWF WARS1 WASF2 WASF3 WASHC1 WDHD1 WDR35 WDR4 WEE1 WNT4 WSB2 WWOX XBP1 XRCC6 YTHDC2 ZBTB25 ZBTB37 ZBTB38 ZC3H18 ZCCHC9 ZCRB1

Column: Table9.XLSX-Sheet1-Unnamed_7
Caption: Click here for additional data file
Genes (21): AR CREM E2F1 ELF3 ESR1 FOXJ1 GATA6 GTF2I HIF1A JDP2 NFATC1 NR1H4 NRF1 RORA SOX9 TEF TF TFAP4 TFCP2 TGIF1 XBP1

Column: Table8.XLSX-Sheet1-Unnamed_3
Caption: Click here for additional data file
Genes (225): ABTB2 ABTB3 ACOT7 AEBP2 AFF1 AHR ANKFY1 APLP2 ARID2 ARNT2 ATF1 ATF6 ATOH8 BATF BTBD7 BTBD8 BTBD9 CEBPA CEBPB CEBPD CIC CREB3 CREM CSAD DMRT2 DNAJC1 DNAJC11 E2F1 E2F3 E2F6 EGR3 EHF ELF5 ELK3 ERF ERG ETV1 ETV3 FLI1 FOS FOSB FOSL1 FOSL2 FOXJ1 FOXO1 FOXO3 FOXO6 FOXS1 GABPA GATA2 GATA3 GATA5 GATA6 GTF3A HES1 HLF HMGA1 HMGA2 HMGB1 HMGB2 HMGB3 HMGXB4 HOXD10 HSF1 HSF2 HSF4 ID1 ID2 ID3 ID4 IRF1 IRF2 IRF3 IRF4 IRF5 IRF6 IRF8 IVNS1ABP JDP2 JUN JUNB JUND KBTBD11 KBTBD2 KBTBD3 KBTBD4 KBTBD8 KCNN2 KLC1 KLF15 KLF4 KLF5 KLHL11 KLHL14 KLHL15 KLHL17 KLHL21 KLHL23 KLHL26 KLHL28 KLHL30 KLHL32 KLHL36 KLHL7 KLHL8 KMT2C LITAF LMX1A LYL1 MBD1 MBD2 MBD4 MECOM MECP2 MEF2A MEIS1 MEIS2 MEIS3 MITF MLX MYC MYSM1 NACC2 NEUROG1 NFAT5 NFIA NFIB NFIC NFIX NFKB1 NFX1 NFYA NFYB NFYC NKX3-1 NR1D1 NR1D2 NRF1 NRL PAX8 PBX1 PBX2 PBX3 PIAS2 PIAS3 PIAS4 PITX2 PLAGL1 PLAGL2 PLS3 PMS1 POLDIP2 POLE4 PROX1 REL RELA RELB REST RHOBTB3 RNF138 RPH3AL RREB1 SETDB1 SETDB2 SIM2 SIX1 SIX4 SIX5 SMAD1 SMAD4 SMAD6 SMARCE1 SNAPC4 SOX17 SOX9 SP1 SP100 SP2 SP3 SP4 SPHK1 SPOP SRF SSRP1 STAT5B STAT6 TADA2B TBX6 TCF7L1 TCF7L2 TEF TFAP4 TFCP2 TFDP1 TFDP2 TFE3 TFEB TGIF1 TGIF2 TOMM40 TTF1 TWIST1 UBTF WT1 XBP1 YBX2 ZBTB1 ZBTB11 ZBTB12 ZBTB2 ZBTB25 ZBTB26 ZBTB3 ZBTB34 ZBTB37 ZBTB38 ZBTB39 ZBTB4 ZBTB40 ZBTB41 ZBTB43 ZBTB47 ZBTB5 ZBTB9 ZNF592
